Paper: PMC10766323
Source: Rummagene, which extracts columns of genes from supplementary tables. Genes are given as human symbols even where the study used another organism, and not in the table's order.

Column: medi-103-e36815.nxml--APOE
Caption: A total of **6**  208 common gene targets for atherosclerosis and NAFLDAPOBAPOA1ABCA1LIPCPCSK9LPLPPARGCRPCETPCCL2ACEIL6PON1ADIPOQTLR4NOS3INSMMP9SERPINE1APOC3ALBHMGCRVCAM1TNFIL10PPARACYP7A1ESR1ICAM1MPOSCARB1LEPAGTR1VEGFAAPOA5SPP1IL1BCD36APOC2RETNIL18SMAD3LOXNLRP3CXCL8ANGPTL3FABP4COL3A1TGFB1IFNGSREBF2PNPLA2TLR2RENNAMPTTP53F2MMP2PTGS2HMOX1APOA4TIMP1NR1H4SREBF1IL17AIGF1AKT1STAT3HPNR1H3IL4SIRT1GHRLANGPTL4AHSGIL1AHMGB1CD163SOD2GPTNPYNFE2L2CCR2HGFNR1I2CCL5FOXP3TNFRSF1APPARGC1AGPX1FGF21LCN2SCAPUCP2SHBGHNF4ANOTCH1TXNDPP4JUNLGALS3RARRES2SOCS3SERPINA1MTTPFN1CASP3CYP2C9STAT1HIF1ACTNNB1GSRCD68MTORXBP1IL13BCL2CXCL10PTENLIPESLC2A4VDRSIRT6RBP4SERPINA12MAPK8CYBBIRS2FOXO1PNLIPNOX4CREB1MYD88CYP1A1GCGFTOFOSPTPN1LEPRCYCSFOXO3ADIPOR1IRS1DGAT1EGFRNPC1L1SCDMEFVSMAD7PLIN1PLIN2FNDC5CYP3A4COL1A1PNPLA3UCP3ADRB3HAMPFADS1FASNGLP1RIFNA1SIRT3HSPA5SLC2A1TLR3GSK3BINSIG1STK11POMCIKBKBKEAP1ADIPOR2CASP8ATF4ATG7ACSL1ERN1CCND1FADS2TLR5HCAR2ATF6TXNIPCPT1ADDIT3CASP9MAP1LC3BACACASIRT4IRF3MFN2MAP3K5NLRC4EIF2AK3MLXIPLGOT2SIRT7CEBPATJP1PDK4CEBPBDGAT2PPIGACTBGPBAR1FFAR4
Genes (207): GSK3B, NOX4, MAPK8, MMP9, HP, STAT3, ATF6, CCND1, ESR1, CEBPA, SIRT4, MAP3K5, REN, PPARG, IRS1, SREBF2, SOD2, SERPINA12, LIPE, MLXIPL, VEGFA, SIRT1, ATG7, VCAM1, IFNG, CCL2, APOA1, IL17A, PDK4, FADS1, NLRP3, GCG, TLR4, MAP1LC3B, DGAT1, IGF1, LIPC, ADIPOQ, CXCL10, GPT, KEAP1, INSIG1, CCR2, CD163, PLIN2, CXCL8, NPY, PPARGC1A, TLR2, TLR3, NOTCH1, GHRL, PCSK9, ADIPOR1, CYBB, IL1B, AHSG, FNDC5, ADRB3, CPT1A, IFNA1, HIF1A, IRS2, MTOR, GPBAR1, CASP9, AGTR1, MYD88, CETP, DPP4, SOCS3, GSR, SREBF1, AKT1, SCAP, VDR, APOB, PPARA, LGALS3, NPC1L1, DDIT3, CRP, ACTB, ANGPTL3, SLC2A4, IL6, MMP2, SLC2A1, IL18, MFN2, RETN, CREB1, COL3A1, CEBPB, GLP1R, IL4, HSPA5, FADS2, FABP4, HAMP, PNLIP, DGAT2, TNFRSF1A, HGF, CTNNB1, MPO, NR1H4, FOXP3, TIMP1, GPX1, PNPLA2, TLR5, LCN2, PPIG, SIRT3, PLIN1, IL10, RARRES2, FOXO1, MEFV, NR1I2, MTTP, LEPR, COL1A1, CYCS, TGFB1, SCARB1, APOC2, UCP2, IRF3, JUN, PNPLA3, SMAD7, ABCA1, ADIPOR2, LOX, FFAR4, SMAD3, HCAR2, CYP3A4, APOC3, TXNIP, TJP1, FGF21, PTEN, SIRT6, IL13, IL1A, CD68, TXN, LPL, PTPN1, CCL5, SPP1, STK11, NLRC4, NOS3, ATF4, HNF4A, FASN, SCD, POMC, BCL2, HMGB1, EIF2AK3, NFE2L2, SHBG, LEP, CYP1A1, HMGCR, NR1H3, ERN1, ACE, HMOX1, CASP8, F2, ICAM1, GOT2, TNF, PON1, ANGPTL4, INS, TP53, APOA4, FOXO3, SERPINE1, FTO, SERPINA1, CD36, NAMPT, ACACA, RBP4, CASP3, XBP1, UCP3, FOS, EGFR, ACSL1, STAT1, APOA5, CYP7A1, ALB, IKBKB, SIRT7, FN1, PTGS2, CYP2C9
